Paper: PMC11015551 (part 1 of 4)
Gene lists read by software from the paper's tables and supplementary files (Rummagene). Names were converted to human gene symbols, whatever the organism studied; row order is not kept.

Column: 12915_2024_1879_MOESM3_ESM.xlsx-2_T98G_DEGs_C10_vs_Control-Unnamed_0
Genes (1169): STEAP1 RNF4 CEP85L S100A10 ZBTB2 RNASEH2C MGAT4A SPRY1 UBE2E1 ABCF1 MGAT5 KLHL5 EFNA5 GNG12 SDHA ADRA1D CLUH EPSTI1 MCC CDC42EP4 IFT57 BMF ECHDC1 HMGA2 PRSS35 EPDR1 NUP153 IFIT3 GREM2 ARHGAP1 BLCAP ABHD14B TGIF2 PTGFRN FYTTD1 SH3GLB1 EBF1 MRPL47 KAT7 MFSD1 KIAA0930 ITM2B CNOT6L MX1 PPIB DNMT3B RPS27L INHBB ZDHHC14 ADRB1 IL20RB SENP2 AKT3 PGM1 EN2 PITHD1 ATP11B TOX APOO ZDHHC22 MLLT6 ITPRID2 FAM20C TMEM242 AKAP6 SPAG4 TACC3 DDOST SLC44A2 ELOVL1 PHGDH B3GALT5 CHMP7 PPDPF AKIRIN2 AFDN COMMD3 ATP1B3 SMS USP25 PGBD5 CTSH NRM SCN8A ASPHD1 MMP16 SNX24 MAFB TLCD4 EXTL2 RPA1 RDH10 MOSPD1 UPP1 ACSL3 SQLE SELENOP KPNA7 CASK S100A9 PLAT TMEM69 CDK6 UNC5A LDOC1 C3 CXADR OGT RBBP7 HCCS FOXF2 TMEM132B FAM162A CCDC152 HMGN3 NOA1 TMEM50B PLPP3 SCARA3 VPS29 NFKBIE TTLL7 GABRB3 ROBO1 CEP152 FLNC DEPP1 ANGPTL4 MAP4K4 LARP6 POFUT2 SLC14A1 SYNGR1 MRPL18 OCIAD2 CDC5L CCDC117 ARV1 TNFRSF21 PAM SEMA6D CYTL1 SNAP25 KCTD12 MAP3K13 PPIC EML5 MFHAS1 FBLN1 VIT FBXW10 ZRSR2 CD24 ISOC1 CTNNBIP1 UNC5B CYTH1 TMEM14B APLP1 LDB2 HLA-DMA BLTP2 PIK3CD SLC1A3 LSM2 SLC6A9 TIMP2 CHML GADD45A GJC1 SREBF1 S100A16 FOXO3 LRRN2 LMTK2 CMSS1 OGFOD3 ETS2 KDM5B NUDT16 HDAC2 TOP2A EXOC1 UQCRH UROD ENOX1 SEPTIN4 HTRA3 FOXC2 PTGS2 RNF150 KCTD20 CDC45 HLA-DRA RSRC1 CNNM3 FBXO45 UTP3 PIEZO2 PKN3 CHD7 TRPS1 NMRAL1 DTNBP1 EDARADD EIF1AY GFRA1 ITGA8 BAIAP2L1 LRP1 PEX1 COL5A3 ZNF7 UFM1 MED8 COL4A5 POMGNT1 ITGA4 USP9X H2BC11 SMIM10 PTX3 RPL35A EIF2B3 WDR45 PHF21B PRDX4 MKNK2 LYPD1 RFC1 TYRO3 SPATA6 HS2ST1 SNCAIP PMEPA1 PDGFB HLA-DPB1 INTS6 RGS17 DRD2 SPAG5 BLVRA PLOD1 PREX2 MAPK11 TYRP1 KIF21A RPAP1 CHRNB2 GOLIM4 CPLX2 WDR4 GBP1 PFAS GMNN SLPI THY1 NBEA DCK NCDN NIBAN1 PCBP4 CDK16 ABCG2 FURIN TFG IGF2R F2R CAPN10 PDS5A CCNI LRP8 CCDC112 MGST2 GGA2 FOXQ1 GJA1 SLC4A7 CTSF WASF3 SUSD2 MAN1C1 PTK2 CDH2 MIS12 ID3 DPYD OPN3 GPR19 NHS IER3 BAMBI LAMC1 ADGRA3 CAMK2N2 A4GALT PLBD2 MT1E CFI TBX1 IFIH1 NNT COA4 CHRM4 MKNK1 DNAJC19 SH3BGRL3 LIFR MMP24OS STC1 LAYN RPL36 CHRM3 SELENOF GCA PLAUR MMP24 LGALS8 RPRD1A CLDN11 ACOT8 UNC13A NOP10 TBXAS1 LAPTM5 ARHGEF3 SLC16A7 SAT2 GLO1 SLC12A8 NCALD VPS9D1 SELENOS CASTOR2 CADM3 CDCA7L ARSD GPRC5C EVA1A NEK10 ZFYVE28 PINK1 SLC16A9 PCBP3 SEMA6B SCUBE1 RNF7 ANK3 PTEN POPDC1 HACE1 DSE AGAP1 TJP1 SEC14L1 NOP14 SRM TBL1X RAI2 MPP1 TMEM130 IGFBP2 SCD5 CYRIA AGT ZBTB18 LMO2 EEF1AKMT4 MCTP2 NPTN TBL1XR1 YIF1A RCN3 NEDD9 MYDGF LPAR1 CERS6 TGFBR2 NAV3 RBM20 LRATD1 IRX2 GNPAT RNF168 MAGEF1 CRY2 MLLT3 TRIM2 FAM110B SAMD9L PRDX2 ARRB1 ATAD5 CDKN1C OSR1 ATP6V1A INKA2 LACTB NMD3 MARCHF4 DIPK2A CCNC TENT5A ZKSCAN5 SYAP1 HMGN2 CYP27A1 NRIP1 RBM48 PRUNE2 ARRDC4 CELF2 ANKRD13B ARHGAP11A ALYREF DEFB1 CD276 MAP9 TNNT1 LPCAT4 ATAD2 MBTPS2 CNTNAP2 ECSIT UBE2L6 ALDH2 RARS2 KLHL42 ENOPH1 NSG1 ADK SELENOT ATL1 ABHD10 ZNF76 PXK KDM3B XRN1 SMURF1 TSC22D2 PCYT1A DYNLT2B NRG4 UQCC5 ACVR2A STAT5B PKIB ILRUN OS9 SIX1 SHC4 AP3B2 CNPY3 HSD17B11 MTUS1 LTBP3 ARNT2 SCML1 FNDC3B EFR3A GLIPR1 ATP6AP2 SFRP1 AIFM1 NDUFV3 BMP2 SEMA3C PPCS P4HA1 ZBED8L ALDH7A1 GCAT KSR1 PRPSAP1 SYN1 HSD17B7 FAM117A GYS1 STOML1 HSPA13 TCEAL8 SPON2 GPR162 MID1IP1 OAZ2 HYAL3 ARRB2 SHOX2 LGALS9 SYP CSK CCN2 MYO6 ITGAX PRPS1 KREMEN1 CXCL12 NSMCE3 CD46 CCDC80 XPO5 CCDC102B CENPC GPKOW TMEM179B SLC25A13 ACAT2 EZR CSNK1G1 UBE2E3 MAPRE2 PPP2R2B MAPK12 HMGCS1 ZNF385D CENPV KDM5D CDC6 BRCA1 B4GALT5 DAAM2 SAMD14 HMOX1 SMIM14 SEC63 TCF7L1 PRXL2A PIM1 PRKAG2 KLF13 BMP7 ID4 CEND1 RASSF4 SLC35A2 PDGFRA ITGA1 MAN1A2 NDUFAF3 CA12 MNX1 RHOBTB1 CENPU CPLX1 GPRC5B GNL1 MMP3 VSNL1 IFT46 ACSL1 ETV1 COMMD5 MYH10 AP2M1 SECTM1 SORT1 ZNF717 FN1 BPIFA2 GDF15 MPI UROS PKNOX1 S100A8 AP1M2 ACAP2 RAD21 STX8 ZP1 PIGW CLIC2 SLC2A6 DNM2 UBE2Q2 BBX MAF GRB10 FOXN3 CENPM REPIN1 HTR2B RFLNB FAN1 SLC29A1 IFI44 SEZ6L2 ZNF232 SLC9A7 CBR3 ANKEF1 QPRT PLSCR4 CACNG8 ADD3 WDR1 ATR BRIP1 MCAM ZNF415 HSPA1A OLR1 SNX2 PFDN2 CCNG2 RAB20 SOX11 L1CAM H3C8 NT5C3B CERCAM ZFYVE9 PRAF2 CHAC1 H2AC6 ATPAF1 FOXP1 TGFBR1 SMC4 SLC25A10 NPTX1 NME3 NFIA EXD2 HOXA13 PACRG DUSP6 MAP3K14 ITPRIPL1 N4BP2 RPL29 CLEC2B SMPDL3A SCN3A GPHN NBDY EIF2A EBP TTF2 ANP32A SERP1 LBP AK4 RIMS1 ABR SH3KBP1 CP GPR153 ERRFI1 PXDN IBTK CHD2 SHPRH COL8A1 JUN ADAMTS5 DPP8 GOLGA8B FOXJ3 KNL1 MMP28 POLR1F PLCB4 AMMECR1 CTBP1 SNTB1 MAN1A1 GRN LAMB3 ARHGAP18 SIPA1L2 PYGL BRK1 DLC1 CCNDBP1 MCM3 NDUFB11 ANKRD17 ROR2 PIMREG EHD1 SNRNP48 SPAG7 PTPRM RASSF8 PTPRF CHPF TUBGCP4 SYNM FLT1 DAPK2 TRMT10C HHIPL2 ACOT9 ARHGEF28 TBCD BST2 NALF1 STMN3 HTR7 TRIM36 IL15 DTX4 LOXL1 MYBL2 MSI2 CEP135 PRNP NGLY1 PLPPR2 FAM135A TMEM87A RGS2 RARRES1 PDHA1 PAPSS2 HUNK LSG1 SLBP LIMS1 RNF175 CCDC3 CD302 GPX3 H2BC21 GYG1 CHN1 MET REEP1 FIGNL1 POLR2B TOP1MT RTN4RL1 TBC1D1 USP43 H2BC5 MTMR10 FGF2 CKB SERPINB2 TRIM4 DEK MAEA RAB27B LRRFIP1 ARMC9 PARD6B SIRPA B4GALT2 JCAD RTF1 MLF1 ME1 ADAMTS1 FAM219B WWC1 BDNF RPS4Y1 FRYL FGF13 LEO1 UGDH INPP5A ALX4 RIPOR3 ZFYVE19 MYEOV TMEM41A DNAJC15 MIX23 PCNA TNS3 SSTR2 GFM1 LDAF1 NFATC4 GRIN2A DCBLD1 H1-0 OAS1 SZT2 EEPD1 TIMP1 BMP2K NUDT22 HDDC3 IGF2BP2 SLC16A4 HMX1 TRIM9 CENPH ELAC2 BEX3 PARP9 ARHGAP20 METRNL PTBP3 SCN4B DHX33 RRM2B CCDC25 NCKAP5 BEX1 TIGD2 SHROOM3 PHF10 ZFY SLC50A1 POGLUT1 ISYNA1 ECM1 TRRAP WTAP SHC1 PCDH1 SENP7 USP3 GLOD4 FZD4 FAM174C TMEM97 SLC30A3 IFI44L GLB1 CCDC136 PKIG SERPINH1 MBNL3 CAMK2N1 TPM2 SLC35C1 SIAH2 SGCZ LRRC41 CAV1 CASP8AP2 KCNJ2 TMEM178B WEE1 SAA1 H4C3 SPTA1 RAC2 YPEL5 FST FRMD3 HIVEP3 KLF9 SLC6A15 GALNT9 SCAMP5 MT2A KPNA2 RESF1 TACO1 LOX HPGD FBXO25 DNAJC18 MMUT FBXO7 COL1A1 CLCA2 CSTA PBX1 CRIP2 PFN2 TCEAL3 TFIP11 DCBLD2 FBXL7 IL4R ALG3 WWC3 FOXA1 LMCD1 BAG6 IMPA2 GAS7 EXOC6B MGP ACKR3 COL12A1 ZNF264 CHGB SLC7A2 GNAI2 CDK19 CHP1 SCG2 TMEM43 MAP7D2 EXO1 RAB8B ANKH ELOVL5 LRRC20 SKIL HLA-DRB1 FAM89A MLLT11 POLA1 TP53INP2 LIAS VIPR2 NUP50 USP11 PTPRJ PPM1L CPVL EGLN3 RHOB PCSK2 KBTBD11 BCAR3 ZMAT3 EBF4 UBE2K CBLB FBLIM1 EDN1 TFE3 TFRC SDAD1 BGN EIF2S3 GDAP1 PRPF8 TGM2 CXorf38 ST3GAL1 KCNH2 MBOAT1 MRPL14 NHERF1 PDK3 ORC2 PHLDA1 ITGA11 NDUFA12 BICC1 HLA-B PLOD2 HERC2 FAT1 NUP85 C8orf33 GRIPAP1 GAPDH EYA2 AKR1A1 PPP2R5D SMAD9 IFI27 UNC5C PLP2 PGPEP1 KCNK6 ITGB8 FGFR1 MAGI3 ABRACL THRB NID1 FOSL1 HIGD1A PDK2 SWAP70 ITGB3 RMDN3 S100A4 APH1B IGFBP6 S1PR3 DISP2 OAS3 ENDOD1 SLC26A2 CMAS TIMP4 NT5E STAT3 ITGA5 CDH6 ACKR1 DENND4A S100A11 RGS20 NEFH NT5DC1 PIK3CA PIR ADGRA2 RARRES2 SAT1 WASHC5 TMEM65 SLC35F2 APOC1 TOP3A RIMS2 SLC4A4 SRPX PMP22 TSPAN12 A2M TMEM198 MNS1 MMP13 AGFG2 QSOX1 P3H1 CERT1 POFUT1 TMEM145 UQCC2 GUCY1A1 IRS2 KCNK3 PEG10 ATN1 ST8SIA1 RECQL4 MYNN OLFML2A STEAP2 PTPRG DHX36 MEIS1 BSN RPL39L CBX1 IER5 PAMR1 SH2D4A G0S2 RAB34 AKAP12 USP36 PRR7 SSR3 GBP2 THEMIS2 PRDM6 EXT2 ODF2L FILIP1L LAMA4 MMP1 MANEAL MBOAT7 PROCR EDEM3 ZC3H7B GYG2 EXOC2 BLMH RUVBL1 SYT14 ARHGDIB AFAP1L2 UBA1 NISCH NFASC NXPE3 MAN1B1 CTSC PLXNC1 ZIC2 EIF1AX UQCC3 TMEM100 STOM PTPN14 PRKCI VASN TRIB3 RIN1 NCAPG PSMD5 TXLNG PTPRN PXDC1 CX3CL1 SMAD3 BLOC1S6 MFSD11 EMID1 ABLIM3 NMNAT2 SH3BP5 SPOCK1 PDCD10 TCTA PLAU LAPTM4B MDC1 IMPACT PCLO GXYLT2 ETV5 TRAF3IP2 ARK2C SUGP2 TCEA2 CCDC69 CD9 SH3BP4 KDELR3 B3GAT3 MRFAP1L2 SYNJ2 CDK5R2 USP9Y SPATA13 XYLT1 SOX4 VGF NDUFAF1 DAB2 DUSP3 ECE1 SDF4 GPCPD1 NDUFB5 OTUD5 KLHL27 SERPINE1 KLHDC3 CCDC7 ZBTB20 NECTIN3 POLR2H SLC12A7 DDR1 MASP1 SGCE VARS1 SLC5A3 KCNAB2 LTV1 NSMCE2 MAPK8IP2 ZNF503 ZNF654 SPATS2 EIF4A2 AFF3 KPNA4 HERC1 SOST LUC7L TPM1 SLFN12 NOG AK5 MYO18A ANGPTL2 SLC25A4 TCF12 SLC9A9 LIMCH1 TRIB2 UBA3 TCF4 MAGED1 RAB32 QKI AIM2 NSMF

Column: 12915_2024_1879_MOESM3_ESM.xlsx-2_T98G_DEGs_C10_vs_Control-SYMBOL
Genes (1171): ECE1 ARNT2 ATPAF1 PRDX2 KDM5B IER3 IFT57 AK4 MAFB CNTNAP2 SDHA CHN1 LYPD1 PIK3CD SIPA1L2 RIN1 CD46 LTV1 RAB8B KPNA2 ECSIT ARHGEF28 SLC25A10 SHC1 NGLY1 FGF2 TSC22D2 CAMK2N2 ITGAX KLHL27 TMEM97 LMO2 SREBF1 CHAC1 CCDC69 OCIAD2 KBTBD11 DAPK2 ITGA8 LARP6 LDB2 LACTB THY1 SPATA13 SPAG7 RARRES1 CCDC80 H2BC5 PCBP4 PGPEP1 CCDC25 KDM5D LRP8 ZIC2 HDAC2 SERPINB2 LIMS1 ALYREF MED8 TCF7L1 USP43 CHGB SSR3 CELF2 SHPRH PDGFRA LAMB3 LEO1 ENDOD1 CEP135 EDN1 CLUH DNMT3B SAT1 HSD17B11 MMUT FOXQ1 MYEOV AIFM1 PPIC CDC42EP4 EIF4A2 GGA2 PRPS1 AMMECR1 BSN NMD3 ITGB3 CHD7 CCDC117 SLC35F2 GLB1 EFR3A B3GALT5 RCN3 TOP3A PIR SAA1 GLIPR1 CX3CL1 RIPOR3 ARK2C TCF4 WASHC5 CD9 SEPTIN4 MCAM GUCY1A1 PSMD5 UPP1 TBXAS1 DAB2 DCBLD1 ZBED8L TBCD INKA2 LAMA4 GYG1 OLFML2A PTGFRN APOC1 MBNL3 SLC25A4 LDOC1 KCNK3 TACO1 EEPD1 TGM2 MT-ND6 KIAA0930 CYP27A1 SENP2 TIGD2 SCML1 CBR3 STAT5B NMNAT2 UNC13A EXD2 TTLL7 MBOAT7 C8orf33 SEMA6D ROBO1 SH3BP4 LBP ARMC9 HSPA13 PGBD5 LMCD1 RNF150 SORT1 JCAD PRR7 VPS9D1 TBL1XR1 ARHGEF3 NOP14 NRIP1 IFI44L CBLB SIX1 EIF1AY CHRNB2 FOXF2 TP53INP2 TRPS1 MAGI3 FN1 H2BC21 ASPHD1 SLC16A4 EML5 ZMAT3 DCK LRRC20 MGP NDUFB11 NECTIN3 CTSC ARV1 TNFRSF21 HLA-B LAPTM4B RNF7 CCNI CDC6 STEAP1 EXOC1 PDS5A KCTD20 ALDH7A1 UBA3 DTNBP1 IRS2 ZDHHC22 P3H1 APH1B ME1 HYAL3 FILIP1L NDUFAF3 DEFB1 CENPC FBXW10 RTN4RL1 PAM PRDM6 ISYNA1 FST SECTM1 NEDD9 ABHD10 COL8A1 RGS2 IFIT3 PPP2R2B PPP2R5D PXDC1 SYNGR1 ECM1 TUBGCP4 MMP3 MAPK11 SMC4 ETS2 SMPDL3A ARRB1 RPS27L GPRC5B RBM20 METRNL ANK3 DLC1 CAPN10 ILRUN LIMCH1 TCTA NUDT22 PRPF8 CLIC2 SH2D4A DPP8 ERRFI1 MKNK2 GALNT9 NSMF GDAP1 KCNJ2 CRY2 SCD5 FYTTD1 LUC7L KLF9 COL12A1 PXDN EEF1AKMT4 SMS NCALD GPR19 LRRFIP1 IL15 EMID1 STOM ST8SIA1 FAM20C NIBAN1 CASK PLAT NOP10 PCLO SLC16A9 TSPAN12 TIMP4 MRPL47 ANKH FRYL ADGRA3 ARHGAP11A IL4R PPIB BDNF H1-0 MPI MPP1 AGAP1 NCAPG CCNG2 MID1IP1 SSTR2 SLC1A3 PDK2 SH3GLB1 MX1 PMEPA1 SFRP1 SCN3A VSNL1 MEIS1 SERPINE1 CACNG8 C3 SRM GJC1 ARHGAP20 STEAP2 SPAG4 ZBTB20 QKI EZR MT1E RASSF8 THRB SYP RBM48 APOO LOX GREM2 ABCF1 PTPN14 IGF2R TCEAL8 S100A4 REEP1 FAN1 GXYLT2 CCDC136 SRPX PCBP3 ATL1 MAPK8IP2 GJA1 UQCC3 MSI2 PRDX4 CNNM3 PPDPF RAC2 SH3BGRL3 RAD21 ANGPTL4 POLR2B POLR1F CTBP1 VIT GABRB3 WWC1 CASP8AP2 ADAMTS1 ITPRID2 KPNA7 WDR1 TMEM87A EXOC2 TFIP11 PTEN EVA1A FOXO3 SLC4A4 GOLGA8B EIF2B3 IMPA2 H3C8 GLOD4 CCNC LSG1 LRP1 CHPF ADRA1D MDC1 FZD4 PFDN2 COL5A3 SCARA3 ADK GCA TMEM65 CSTA CMSS1 PAPSS2 SLBP INTS6 CTSF ACVR2A TCEA2 CPLX2 CDK16 MAN1C1 NALF1 SHC4 ZNF503 SCN8A NT5C3B FLNC GPX3 G0S2 S1PR3 CYTH1 CDKN1C CERCAM STX8 MBTPS2 TPM2 NHERF1 ZNF415 NHS FAM135A OLR1 DHX36 NUDT16 S100A8 PAMR1 FAM162A ITGB8 GYS1 IFIH1 F2R TOP2A SHROOM3 DPYD CENPH NPTX1 NRG4 SEMA3C FOXC2 PRSS35 TXLNG TMEM179B PTPRM ANP32A ZNF717 TMEM41A HSD17B7 FAM110B POLA1 TYRO3 TTF2 ARHGAP1 NEFH FBXO45 UBE2L6 PTX3 ADD3 PREX2 NAV3 DEPP1 PPM1L TBX1 CEP85L MIS12 NRM TRRAP MYO6 MAP3K13 B3GAT3 ROR2 SLC12A7 ITGA5 KCNH2 TRIM36 SNRNP48 SZT2 SH3BP5 MYBL2 CDK6 ACAT2 PLBD2 UBA1 FBLN1 CP TIMP2 NUP50 MGAT5 AFAP1L2 HLA-DRA CCDC102B UFM1 PEX1 POMGNT1 CXADR WWC3 CTNNBIP1 NPTN ACOT9 PHGDH KSR1 CDC5L H2AC6 EHD1 PPCS GPR153 SIAH2 ELOVL1 PLP2 ALX4 MAPK12 ZNF7 THEMIS2 RAB34 SPATA6 KLHL42 EPSTI1 UBE2E3 SLC50A1 TFG BLMH SPON2 PCYT1A GBP2 RAB20 SPAG5 PRKAG2 ID3 EPDR1 PLOD2 ELAC2 SMAD9 PHF21B PHF10 ANKEF1 S100A10 PGM1 ATAD5 NT5DC1 QSOX1 PARD6B GLO1 RDH10 ARRDC4 ACKR3 L1CAM BMP7 ABCG2 SOX4 TENT5A RSRC1 RFC1 ARSD SYNM CD276 GNAI2 SNX2 RASSF4 TOX BPIFA2 SLC35A2 ITPRIPL1 MMP24OS TRMT10C BAG6 H4C3 SERPINH1 ELOVL5 GAPDH RUVBL1 RBBP7 APLP1 MAEA PCDH1 RAI2 AK5 ITGA11 PDHA1 SAMD14 TCF12 UROD GNG12 GPCPD1 MYO18A SPTA1 FGFR1 SLC30A3 KREMEN1 KNL1 SOX11 IBTK B4GALT2 POLR2H XYLT1 PARP9 BLTP2 DUSP6 ATN1 LTBP3 MET IGF2BP2 ZP1 TMEM178B MLLT6 ACAP2 ODF2L PITHD1 COMMD5 DTX4 RPL36 PIGW VGF RNF175 RHOB MAGEF1 ZNF385D TRIB2 FBXO7 BST2 P4HA1 RMDN3 KLHDC3 FNDC3B TRAF3IP2 SLC35C1 CEND1 PTPRF RAB32 MBOAT1 HPGD HCCS TMEM130 RPAP1 FGF13 HTR2B NNT ARRB2 PLPP3 CXCL12 LAMC1 RFLNB PLSCR4 INPP5A DYNLT2B CHML NISCH MMP28 ATP1B3 ATAD2 ZFYVE19 POFUT1 BEX1 MT2A TGFBR1 SUSD2 PIK3CA UNC5A ARHGAP18 RPL35A ZRSR2 MRPL18 CLDN11 PRXL2A ID4 EIF1AX SCUBE1 VARS1 COMMD3 DHX33 PYGL ANKRD13B MNS1 SGCZ LPCAT4 NUP85 UROS RIMS1 YIF1A ABLIM3 AP1M2 PLOD1 SNAP25 RNF168 ACSL3 NUP153 LAYN GBP1 YPEL5 RPS4Y1 ABRACL PINK1 GPKOW IFT46 KPNA4 ISOC1 GCAT DDOST ATR CDCA7L CEP152 NFKBIE S100A9 SMIM14 KLF13 STMN3 TJP1 ATP6AP2 ZKSCAN5 EXOC6B FRMD3 HUNK MRPL14 OGFOD3 OAS1 SDF4 SLC4A7 SCG2 LRRC41 MNX1 SLC29A1 HIGD1A CCNDBP1 USP3 POFUT2 SCN4B FAM89A CDH6 ENOPH1 ZFY TMEM14B TFRC DAAM2 ADGRA2 IGFBP6 SERP1 SHOX2 PKIG RGS17 LIFR MAP9 MAP7D2 LRRN2 PTK2 ZBTB18 NBEA CHRM3 FBXO25 TMEM132B SNCAIP AP3B2 CAMK2N1 HSPA1A SLC12A8 USP9Y DUSP3 RARRES2 CHMP7 CERT1 MAGED1 PFAS BRIP1 NSG1 ALG3 NFATC4 EXTL2 PLPPR2 AKAP6 FAM219B VASN IER5 AKR1A1 HS2ST1 SLC25A13 RESF1 GDF15 TMEM145 EYA2 FOXA1 PLAU RAB27B SLC7A2 KCNAB2 SNX24 CXorf38 PIM1 SELENOS RTF1 WEE1 SMURF1 XRN1 ZNF76 FOXN3 WDR45 SYNJ2 DNAJC15 OAZ2 ACSL1 AGT SIRPA SEMA6B CHRM4 SELENOT CNOT6L SYN1 NOA1 NOG ITGA4 BRK1 MAF S100A11 ATP6V1A ANGPTL2 GRIN2A CSNK1G1 RRM2B COL4A5 ITGA1 DIPK2A OSR1 WTAP SLFN12 REPIN1 INHBB MFSD1 A4GALT SKIL SPRY1 SOST NDUFV3 FAM174C EFNA5 PRAF2 CCN2 HIVEP3 BEX3 HMGA2 PRUNE2 SENP7 EIF2S3 EXT2 TGFBR2 BICC1 EXO1 DNAJC19 DSE DNAJC18 UNC5B CBX1 FAM117A EDARADD BRCA1 MYH10 CTSH UQCC2 LAPTM5 LOXL1 GRN UTP3 DISP2 LGALS9 POPDC1 MFHAS1 CDH2 TMEM43 BGN OAS3 RHOBTB1 FLT1 FOXJ3 POGLUT1 SEZ6L2 TMEM100 KIF21A TCEAL3 SYT14 MAPRE2 UQCC5 RARS2 TRIM2 SPATS2 PCNA SLC5A3 FBLIM1 OPN3 PLAUR IFI44 LMTK2 SMIM10 TRIM9 TLCD4 ETV1 ANKRD17 TNS3 KCNK6 OS9 B4GALT5 SELENOP PROCR IMPACT GNPAT LSM2 ZFYVE28 IL20RB ABR ACKR1 EBP AGFG2 BBX MANEAL NSMCE3 GOLIM4 RGS20 XPO5 HERC1 SLC26A2 GPRC5C CCDC152 ETV5 TMEM69 RIMS2 AFF3 MCC MAN1A1 LRATD1 ST3GAL1 TGIF2 CD302 MOSPD1 HHIPL2 SEC14L1 HLA-DMA PDCD10 NCKAP5 UNC5C NDUFA12 GPR162 TACC3 PRKCI AKAP12 LPAR1 MYNN BAMBI PTPRN MCM3 EN2 ARHGDIB LIAS UBE2K HLA-DRB1 PHLDA1 HMGN3 PLXNC1 PFN2 LDAF1 KDELR3 PIEZO2 UBE2Q2 GYG2 SNTB1 SMAD3 NME3 GFM1 VPS29 RNASEH2C ZBTB2 PKNOX1 TMEM50B OGT STAT3 MIX23 CADM3 MMP13 AKT3 SWAP70 DCBLD2 CNPY3 HTRA3 MLLT3 RPL29 FAT1 FOSL1 PDGFB ZNF654 TYRP1 NT5E PTPRJ ADAMTS5 STOML1 MMP16 AIM2 SDAD1 PXK CPVL CERS6 GMNN DEK SLC9A7 MGAT4A NBDY PACRG SAMD9L PTBP3 HLA-DPB1 CPLX1 EBF1 HOXA13 GPHN GAS7 PBX1 MTUS1 CDC45 QPRT FURIN PRNP NEK10 ZNF232 NID1 TOP1MT ARHGAP11B SLC2A6 UBE2E1 CMAS BMP2 CCDC3 TRIM4 TRIB3 ENOX1 MAN1B1 USP36 A2M ZC3H7B CKB IRX2 MMP24 NFASC SQLE PTPRG ITM2B DRD2 OTUD5 GADD45A MAN1A2 PTGS2 PCSK2 EBF4 SEC63 SAT2 GRB10 RPA1 CHP1 DENND4A USP25 NMRAL1 TMEM198 NSMCE2 EGLN3 CLEC2B COL1A1 MLLT11 DDR1 HMOX1 LGALS8 SPOCK1 FBXL7 SLC16A7 GNL1 PEG10 PKN3 CENPM MTMR10 UGDH AKIRIN2 WASF3 STC1 IFI27 TFE3 N4BP2 NCDN USP11 BCAR3 PRPSAP1 SLC14A1 SCAMP5 CENPU MLF1 CHD2 MCTP2 CASTOR2 JUN PIMREG CDK19 GRIPAP1 MARCHF4 BLVRA ZNF264 RPL39L AFDN RNF4 NDUFAF1 H2BC11 FOXP1 CENPV TMEM242 CAV1 GFRA1 CRIP2 IGFBP2 HMGCS1 PLCB4 CFI EDEM3 HERC2 CDK5R2 ZDHHC14 SLC6A9 UQCRH PKIB TBC1D1 MASP1 KCTD12 BMP2K HACE1 HMGN2 PDK3 CCDC7 SH3KBP1 SYAP1 ABHD14B SLPI MKNK1 PMP22 SLC9A9 SGCE NDUFB5 AP2M1 RECQL4 CLCA2 ACOT8 KLHL5 ECHDC1 VIPR2 ZFYVE9 CYRIA SUGP2 TBL1X S100A16 CSK TPM1 WDR4 NXPE3 SELENOF TIMP1 ALDH2 CCDC112 BLOC1S6 CA12 MFSD11 MT-ND5 MAP4K4 BLCAP SLC6A15 ORC2 TNNT1 RPRD1A BMF CYTL1 HMX1 BAIAP2L1 HDDC3 COA4 HTR7 MAP3K14 DNM2 MMP1 EIF2A USP9X ADRB1 KAT7 CD24 NFIA KDM3B MGST2 MYDGF SLC44A2 ATP11B FIGNL1

Column: 12915_2024_1879_MOESM3_ESM.xlsx-3_T98G_DEGs_F7_vs_Control-Unnamed_0
Genes (1281): PLSCR4 RASSF8 TYRO3 PSME2 SQSTM1 SLC7A5 TSHZ1 TST WDR17 INTS7 CA8 PTGS2 ATAD5 APH1B PPCS PGM2L1 CYGB CYB5A ACVR2A TAF1C CEP85L ADH5 AK4 VPS29 OTUD5 SGK1 VGF KCNMA1 KDM5D IGSF10 CLCN3 SYN1 CACHD1 RORA PLAAT3 CCDC32 USO1 RNF7 ZNG1C PLPP2 PACRG SHC4 SVIP SERTAD2 GCLC PSMD7 UBE2I KRT81 CHTF18 INO80 HTR7 ANKH NOLC1 CARD16 METRNL PEX1 FILIP1L STX6 NT5E RNF175 GAS2L1 FAM20B LPL TM2D3 CHI3L1 SCN3A UFC1 FZD3 PTPRH PRDX2 GRB10 PRAF2 CEP126 DAAM2 MPHOSPH6 TMEM132B COMMD3 NKX2-2 SLC24A3 SOSTDC1 CHST11 DLC1 DYNLT3 ACAP2 MATCAP2 SYT14 KLF13 SNX24 SACK1D TRAF3IP2 PLEKHA1 ITPRIPL1 SEM1 SEZ6L2 SCG3 ENDOD1 SERPINE1 PELI3 SPRYD7 CDKN2D MOCS1 LANCL1 POFUT1 PLEKHA4 PLAU SELENOT COL5A3 THBS1 FITM2 CCDC152 GFRA1 BEX1 NR2F1 PDGFC FCGRT TIGD2 GUCY1A1 PIEZO2 ATP6V0B CREB5 F2RL2 BAHD1 PPIB TESK2 DEPP1 ADH1C SYP SLC9A7 CTSH FBLN1 CENPV SLC6A6 MAFB BFSP1 LGR4 TMEM198 ROR2 PLEC DEPTOR SCML1 PALLD UFM1 COL4A5 DDAH1 GPBP1L1 SCN8A TRIO USB1 PRRC2C GRK5 DMD H3-3B ABCC1 CCDC33 PATJ NUP54 DNAJC15 SPRY1 GNPAT DLGAP3 PPRC1 CYP39A1 SEMA3A ISOC1 MMP2 PARP1 MYH10 BDNF AGFG2 DPYSL3 TMEM140 SNX2 TMEM65 MRPL14 CHST14 AKR1C2 BGN RIMS1 IER3 LRRK1 GPR153 COA8 HSBP1L1 LYPD6 SLC14A1 S100A3 PDCD11 RAB3C RNPEP TRIM8 VARS1 TCEAL3 SERINC1 ITGB3 SCAMP2 SERPINE2 SPAG7 CLCA2 CCDC191 SCARA3 SAA2 AKR1B10 ATL1 ATP6AP2 MLPH F2R ITGB8 PSMD11 PDCD7 MAP3K13 PTGFR ANKMY2 MON1B ACOT8 SHTN1 DPT TTLL7 BCAR3 PLGRKT USP53 RCC2 RMDN3 SFXN3 SMARCAD1 MARCKSL1 KBTBD11 TPD52L2 ADI1 ST3GAL5 TFG YIF1A MARVELD1 WLS ALDH3A1 MPPED2 MLF1 CCDC92B MMP24 LAYN SLIRP ATF7 HLA-DMB TRAP1 SSR3 TFRC PCNX2 FOXO1 MAP3K14 CACUL1 ATP7A ANGPT1 ANP32A NPRL3 TTLL4 DLX2 RTF1 HIGD1A CEP83 CYP26B1 ARHGAP18 CD276 PIGH PPP2R2B RAB11A CSK ETV1 BFAR OAZ2 CARMIL2 CCL15 MED8 KYNU TOR1B SLC3A2 ALDH1A3 TBC1D4 CPT1C APMAP PMEPA1 USP37 CEP20 EBP HMGA2 RNF168 OGDHL SOX9 LRRN2 NFKB1 PLPPR2 METTL8 CASP1 NRG4 SVOP TEAD3 NFASC CPS1 MNS1 SYNDIG1 BMP2K SELENOP UBAP2L SDCBP ID4 ZFY PEG10 AFF1 CASK NEDD4L KLHL36 NBEA BMP2 HTR2B THUMPD2 RPL29 MAT2A FSCN1 ITPRIPL2 GDAP1 CD9 TMEM14B PTPRN IL4R HMGN2 MRPS18C EFS NFKBIE STX3 SNX6 MTIF3 MRPL57 KNL1 CCNI ITGA8 SCUBE1 GATA3 RCN3 RAB39A ADAMTS5 LRRCC1 ZNF274 SGCZ PROSER2 TMEM100 DOCK11 AUTS2 SLC39A10 ANK3 MID1 IQCK CRH TLE1 KANK1 SYNC TOX4 AARS1 ITGA11 ADRA1B EXO1 UQCC3 SEZ6 A4GALT FAM171B RPAP1 CEMIP SYT7 KIAA0930 GLIPR1 COL8A1 GPR19 SLC8A2 EMILIN2 ATP23 ANTXR2 USP11 TSPAN5 USP10 EIF5 RNF150 LIMS1 UQCC5 ITPRID2 MLLT11 CYP27A1 FERMT2 RPS6KA3 HOXA13 EFNA1 TSPAN7 ENC1 ATP6V1B2 EEF1AKMT4 CPLX2 ZFP36 S100A4 BAHCC1 SEL1L3 TMEM87A PXDN OCIAD2 CHST2 SLC12A7 GDNF GRHL1 ADK DDX3Y PHF21B PLEKHA5 SLC37A2 APOO MAN1A1 USP9Y ADRB1 COBLL1 MKNK1 PREX2 SCRT2 NRIP1 PLPP3 MAPRE2 CDK16 RNF152 CAMSAP2 G0S2 TENT5B CHRM3 AFF3 ACKR3 MEIS2 TMEM79 BST2 KAT8 HPGD EEPD1 SMOC1 G3BP2 DHCR7 CENPC PFN2 EMC7 TTC14 ATP1A3 CREG1 FGF2 CWF19L1 SLC43A2 PRKACB OGFRL1 MPP1 AGA EDIL3 UTY ARID2 TFE3 ID1 COX18 STEAP3 METTL21A LYST LMO7 NUDT22 PAPSS2 RB1 SH3BGRL NFATC3 COX5A STEAP1 EDN1 DPYD ENOPH1 INTS6 ECHDC1 ZNF175 CHGB ETV5 BDKRB2 ADRA1D LZTS2 PMAIP1 EARS2 MFSD1 S100A2 RPN2 PTPRJ IL20RB SETBP1 PKIG PMP22 CCDC102B SAMD11 RPS27L BLOC1S1 DHRS3 NMD3 TRIB1 PGBD5 MESD RIMKLA RSRC1 MAPK8IP1 NDUFAF1 IFFO2 KIF2C CCDC136 DCUN1D1 CADPS2 CEP19 SELENOS OSBP2 ABCF1 NEFH SYT11 ZCCHC2 EHD1 HEG1 CPED1 MYO1C RAB8B PDRG1 LMTK2 STAT3 E2F3 WNT5B POLA1 CX3CL1 LOX S1PR3 LYPD1 UGDH IRS2 MGP ASPHD1 L1CAM BACE2 ATR RAB9A SESTD1 SORT1 AKT3 CHD7 AFAP1L2 TOX2 MCMBP NDRG1 EPSTI1 IER2 ITM2B LYN PCLO BDH1 ZSCAN29 POLR2H HLTF OLFM1 FNTA SALL1 OBSCN FBXW10 PHLDA1 GFM1 FASTKD2 NDUFB5 ATN1 FLRT2 TSKU RABAC1 MAPK12 ERI3 ROBO1 TMEM183A CABP4 RTN2 OXR1 BMF TNC ABCC2 ID2 SLC44A2 AASS FOXC2 CCDC112 CMSS1 ZFHX3 TSPAN15 DDX3X GNAI2 VPS39 COL16A1 SELPLG ACKR1 AVPI1 MMP3 ATF3 SIRPA LSG1 LPAR1 KLHL5 SLC47A2 SCG2 CPLX1 XRN1 NCKAP5 BMP7 RMI2 TIMP1 BRINP1 HNRNPDL TFPI2 SPATA6 SDC4 DNAH5 CDK6 FST COL4A6 HUNK PAG1 SMOX CDKN1A ARG2 ATOH8 TMEM151A PHACTR2 RWDD4 LIN7B GBP3 RIMS2 TSHZ3 ZG16B CHP1 LDOC1 FLNC CPA4 CPSF2 REST GLA NSG2 STEAP2 ARSK MRGBP CAMK2N2 ADCY7 IFIH1 SUGT1 PYGL LIF SEMA5A ANKRD44 NSMF EPS8 MLXIP LAMA4 ASB5 TSC2 SPTSSA DDX19A TOR3A QKI RAB17 GTF2H5 VEGFA QTGAL MME COA6 MAP9 PLXNC1 NCBP2 PM20D2 TMEM145 ZNF689 DKK3 CCDC90B DEFB1 DHX36 DPP8 FBLIM1 IL1RAP SELENBP1 POGK SERPINB2 SNAP25 SLPI CLU CIAO2B ZDHHC14 VAT1 ENOX1 SGCE TBC1D2B DPH6 FYTTD1 ACTR10 GINS3 FGG LYPD6B C1orf21 PRUNE1 TCF12 TACC2 IRX2 MAP3K7CL IMPA2 ITGA4 TIMP4 RTCA ZFYVE19 SRPX2 PTBP3 HACD3 ADGRL2 ZSWIM5 RAP1B REV3L TUBA1A NRCAM UCHL3 CLEC2B CCL26 UNC5B CEP152 LARP1B ZNF622 IVNS1ABP TMEM178B UBXN7 MKRN2 EPDR1 CISD2 EPHX1 SIPA1L2 CD109 RBM48 ZNF232 TMED9 SLC16A9 NCEH1 RAB4A TRIM25 DAB2 TBL1X SERP1 ARHGAP11A CFAP69 ELOVL5 MRPL47 SLC5A3 GREM2 TSPAN6 FOSB CSNK2A2 ELAVL2 PALB2 TP53 TAF9 ARID4A CDK5R2 ARL8A ENG MPI RPS4Y1 CHMP7 PIGK P2RX7 ZMYM6 SMAD3 CALHM5 FAM219B DUS2 STAT6 ARHGEF28 THOC6 SULT1A1 PRSS35 PCDH1 GALNT9 PHPT1 STMN3 CHST1 SOX11 MRC2 CD55 DDX19B HERC2 WASF3 EVA1A FOXA1 HEY1 GPX1 SPATA13 MAF ALDH2 DIRAS1 CPPED1 TGFBR2 PIK3R1 SMIM14 CNTNAP2 PCSK2 PXMP4 CNOT6L SH3BGRL3 GLDN PGD CRIP2 CCDC80 DRD2 GPCPD1 TMEM38A RPL39L ARNT2 PINK1 NIBAN1 PAMR1 CENPH RAB27B MAGEF1 CD81 CP CFAP97 FLRT3 HSD17B11 TMEM59 PXDC1 TUBGCP4 HERC1 DISP2 PERP HLA-DPB1 AHNAK2 ELOVL1 SKIL TNFSF10 ACYP1 FIBIN PDP2 ARHGDIB TCN2 SLC29A1 BTBD6 TPD52 CTSF ATP1B1 IL6 SLC39A3 PIM1 SMAD7 PTPRM BET1 ST8SIA1 MAPKAPK3 ASF1A DNAJA2 PDE7B PROCR PNPLA3 OPA1 ASL ECE1 ZBED3 IGF2BP2 NFATC4 ZNF804A MTUS1 PGPEP1 NMRAL1 ADD3 AP3B2 ACSL1 E2F4 MAP4K5 GJA1 FGFR1 NRXN3 DUSP6 PKIB LIN28A PYGO1 SECTM1 EXD2 NIN KIAA1671 TMEM14C MEST GYPC RUNDC3A MYNN ST3GAL1 TOX TNNT1 CHN1 WDR53 MMP1 TALDO1 LUC7L SLC2A11 SENP7 FKBP7 SHOX2 ERRFI1 FUCA1 POFUT2 PDCD10 MAD2L2 ATPAF1 HECW2 TIMMDC1 CRYL1 ECSIT XKR7 SQOR IGFBP5 HSPB8 GDF15 PTGR1 CHCHD10 MMS19 ETS2 PDP1 ZFP36L2 CCDC50 MAPK8IP2 N4BP2L2 CLMP SHROOM3 FGF13 KDELR3 LGALS8 LRATD1 COL1A2 TMEM192 NCOA7 BEND6 SLC35G2 NMNAT2 RNF6 RBM20 GM2A NEDD9 NSMAF ITGAX THRB MON1A CLIC2 PPM1L C8orf33 ARMC9 RHOBTB3 CLDN11 JUN CMIP FOXO3 FCMR PLPP1 GPRC5B BICDL1 GOLIM4 MCL1 SLC25A27 NEIL3 CHST15 PBX1 CAP2 TMEM43 JRK CHPF MAN2B2 CCN2 ACSL3 GBP4 KIF5C BAG3 FZD8 GRIA4 CCDC9B PPP1R11 ZDHHC20 MARCKS POMGNT1 NHS CACNA1A LRRFIP1 BCL2L2 NMB CMTM3 NRSN2 CHD9 MMP16 ADAMTS2 DPH2 TRIB2 MGST3 TRRAP ARHGAP29 BMERB1 DMAP1 SPON2 RND3 NLRC5 EN2 SEPHS2 CCDC77 WDR45 ZNF264 ABCG2 SCP2 B4GALT2 CAV1 S100A6 ZNF618 DCBLD2 C4orf46 OPN3 USP9X ID3 DTL METAP1 IGFBP2 FAN1 RAP1GDS1 IER5 KITLG MANEAL RESF1 NANOS1 PROS1 INHBB TSPAN14 ZDHHC7 NAV1 EIF2A LIMA1 WEE1 TBC1D1 CHRNB2 EIF1AY STX1A MBOAT1 CCDC69 SLC16A4 NOP10 TNIK SLC44A1 PTPRG AKR1C1 JUND PI15 PRSS23 NDUFA12 MASP1 KPNA4 RUNX3 KLF12 NRG1 MTMR10 ARSL CFTR KDM4A CROT MAP2 AKAP1 GMFG CHML RFWD3 QPCT FASN MLST8 CACNG2 FAM162A LBR RAB32 SELENOW VPS35L CELF2 CHRM4 ARIH1 GPHN SH3BP4 IFI16 ABHD10 HNRNPD CHD2 TRMT10C TMX1 NECTIN3 TJP1 SELENOO UTP3 TDP2 CADM3 STING1 SCRT1 LSM2 BAIAP2L1 TMEM121B ZEB2 NOG KLHL27 COL12A1 SMPD3 PAWR PCDH18 ARL4D PDE4DIP GRSF1 FSAF1 F2RL1 TRPC3 GPATCH2 TMEM205 UNC5A SFRP1 TRIM24 ISYNA1 NPTN ACTL6A OSBPL6 NT5DC2 IDH1 BSN PIK3CA SDSL ZNF197 STOM ATP1B3 MAPK11 STC1 DPYSL2 LRCH1 SEMA3C HMGCS1 ANKRD29 RGCC SMAD6 CKB SAA1 KIRREL2 PLK2 GSN LMO2 PRUNE2 PDZD4 CUTC CALM3 FZD4 CALB2 ANKRD17 AP2M1 B3GNT5 BLOC1S6 FBN1 YPEL5 UPP1 CERS2 RFXANK MBNL3 IQGAP2 PPP4R2 TRIM9 TMOD1 IGFBP3 ALDH7A1 PRXL2A FYB1 ATG3 SLC26A2 ME1 DDR2 USP3 KLF5 PTGES2 STT3B E2F5 NOL4L B4GALT5 SH3D19 NALF1 MCOLN2 CD24 PCSK1 RHOB VLDLR APLP1 UBA6 PYROXD1 EPB41 BMP4 SRRM3 TBC1D8 ATXN7L1 MID1IP1 CDIP1 DNM2 BEX3 PI4K2A COL14A1 TNRC6A ARL4A PTMA GNG4 GRAMD1C SERINC5 SOST DOCK10 SQLE OXLD1 CDCP1 GGA2 CASP4 CFL2 GHDC GYS1 CYTL1 FBXO45 OLFML2A PDGFB ARHGEF3 EIF4A2 OSR1 OXSR1 FCGR2A C22orf39 UBN1 IFIT3 ELOVL6 GABRB3 PLOD2 PDPR PTEN AGAP1 MEIS1 PARM1 MMP28 SMC4 EFNA5 P2RY6 TCTA PDGFRA CDH6 TM4SF1 CXCL12 NDUFB1 CSKMT LUM GAS7 GRIPAP1 UCK2 NRP2 GINS2 HIVEP3 MARCHF4 PRNP ARHGAP42 TMEM130 CTSS NPTX1 TOP1MT THUMPD1 ATP11B SCAMP5 SLC35A3 YTHDC1 ANKMY1 HACE1 UNC13A DUSP4 AGT P3H1 KCNK3 RFLNB RUBCN EXTL2 FURIN PDE12 DAPK2 DCK ZNF226 ZMAT3 FOXJ3 SLC6A9 SUSD2 HAPLN1 UBE2E1 FNDC3B
